Gene lists read by software from the paper's tables and supplementary files (Rummagene). Names were converted to human gene symbols, whatever the organism studied; row order is not kept.

Genes (28): TUFM, CASP7, ZFP57, FAM167A, BLTP3A, HLA-DQB2, DGKQ, HLA-DQA2, SULT1A2, RPS26, HLA-DQB1, RNASET2, IL18RAP, FADS2, CTSW, FCRL3, CISD1, TBKBP1, SHMT1, PVALB, LRRC37A, PADI2, PPP5C, ORMDL3, HLA-F, ZFP90, ERAP2, TNFSF15
Column: ard-2023-224540.nxml-Table_1-Eqtl_gene

Paper: PMC10894812
